Paper: PMC5915556
Source: Rummagene, which extracts columns of genes from supplementary tables. Genes are given as human symbols even where the study used another organism, and not in the table's order.

Column: fphys-09-00399.nxml--Gene
Caption: (Figure 4D). Hub genes were significantly correlated with pathological stage were listed in Table **1**  Hub genes in the modules related with pathological stagesANLNASPMATAD2BUB1BCCNA2CCNB1CDK1CDKN3CENPFCENPKCENPWCEP55DLGAP5FOXM1KIF11KIF14KIF20AKIF4AMELKNCAPGNEK2NUF2PRC1PTTG1RRM2TOP2ATPX2TTKUHRF1
Genes (29): CCNB1, BUB1B, TTK, CDKN3, KIF20A, ANLN, PRC1, CCNA2, DLGAP5, KIF14, CENPF, MELK, NCAPG, RRM2, PTTG1, KIF11, CENPK, ASPM, CENPW, NEK2, NUF2, ATAD2, FOXM1, TPX2, TOP2A, CDK1, CEP55, KIF4A, UHRF1
